Paper: PMC4491434
Gene lists read by software from the paper's tables and supplementary files (Rummagene). Names were converted to human gene symbols, whatever the organism studied; row order is not kept.

Column: v1.xml-Table_5-Gene
Genes (28): TMEM43, MYH7, SCN5A, GLA, APOB, PKP2, MYBPC3, TNNT2, MYL3, KCNQ1, ACTA2, MYLK, DSC2, TGFBR1, TPM1, MYL2, DSP, RYR2, PCSK9, PRKAG2, KCNH2, TNNI3, TGFBR2, MYH11, DSG2, FBN1, LDLR, LMNA
